Paper: PMC8741999
Source: Rummagene, which extracts columns of genes from supplementary tables. Genes are given as human symbols even where the study used another organism, and not in the table's order.

Column: 41598_2021_4081_MOESM5_ESM.xlsx-Hoja1-Unnamed_1
Caption: its final interpretation using the Varsome platform manually adjusted, are detailed in Supplementary Table **S4**  Supplementary Information 5
Genes (13): ACTG1, CDH23, COL4A3, COL4A5, EYA4, GSDME, LARS2, MITF, MYO6, MYO7A, TMPRSS3, USH2A, WFS1
